Paper: PMC4793939
Gene lists read by software from the paper's tables and supplementary files (Rummagene). Names were converted to human gene symbols, whatever the organism studied; row order is not kept.

Column: v1.xml-Table_1-Gene
Genes (14): SLC22A9, NUP133, NAV2, CELSR2, CACNA1E, RAB2A, MCM4, NCOR2, ADCY7, EIF3G, PPP2R1B, PDE4DIP, TNRC18, SETD1A
